Gene lists read by software from the paper's tables and supplementary files (Rummagene). Names were converted to human gene symbols, whatever the organism studied; row order is not kept.

Genes (5): INS, IL6, TNF, PPARG, IL1B
Column: v1.xml-Table_3-Protien; j_med-2026-1557_suppl_001.xlsx-S2_Hub_Genes-Supplementary_Table_S2_Human_transcriptomic_evaluation_of_five_predefined_hub_genes; j_med-2026-1557_suppl_001.xlsx-S6B_Hub_Stability-Supplementary_Table_S6B_Stability_of_the_five_primary_hub_candidates_across_GeneCards_filters; j_med-2026-1557_suppl_001.xlsx-S8A_Docking_Summary-Supplementary_Table_S8A_Docking_scores_receptor_caveats_and_contact_residues

Genes (290): NDUFA5, ENPEP, HMGCR, HLA-A, ADGRE1, SIRT1, ACHE, CBX7, SREBF2, CACNG4, GFM2, HDAC5, HDAC8, CREB1, TP53, MME, KDM4B, POU5F1, CELA1, DARS1, ACACB, EDN2, PER2, PLG, MRPS27, NOS3, IL6, VEGFA, RXRA, TAS1R2, CYP1A1, KLK5, PRMT1, GSK3B, IMMT, METAP1D, TNF, TACR1, KDM5C, ILK, PDHB, CASP9, GHSR, CALCRL, FSHB, DIABLO, LRP4, METAP1, VIM, ANPEP, ABCB4, PLD2, NDUFS6, NTSR1, CALR3, SDHB, UQCR11, CARM1, TPSAB1, MED23, NOS2, NAAA, S100A13, NDUFS1, NPPB, SLC6A3, TUBB1, PPIA, AURKA, DPP4, RNPEP, DNPEP, S100A8, CDH1, IL3, ASPH, GLI1, GRIN3A, CDKN1A, NDUFB6, LIPG, CHERP, RRM1, MRPS12, MRPL20, GRIN3B, SETD2, CACNA1I, PGC, MEF2D, POLG, LVRN, MRPS24, PEX1, MAPK3, CSNK2A1, TH, AKT1, PPARA, E2F1, LRP2, PIM2, CDK2, PTGS2, HRAS, HSPG2, FOXO3, GRIN2B, IDH2, MCU, EPHX2, BACE1, BAX, ROCK1, STAT3, APOE, ACADVL, CACNA2D4, LRP1, DDO, ASS1, CASP1, MTFP1, BIRC2, CAPN1, CABP2, MDM2, TFAM, REN, KDM4A, GRIN2C, PPARGC1A, METAP2, BACE2, ADSS2, YARS1, HLA-DRB3, SLC8A1, KDM4C, RNPEPL1, CYP2E1, SLC4A2, F2, PDHA2, GLI2, ACE, OPRD1, TAS1R3, NDUFV1, MICOS10, MYC, IL2RA, LHB, PAM, CPT1C, NDUFB10, OXTR, HLA-DRB1, AOPEP, CANT1, PLXND1, LEP, FGF1, INS, XIAP, ACOT1, EDNRA, HADHB, TACR2, FPR1, PCMT1, TASP1, PEX7, IL11, AGTR2, HDAC1, CRY2, MKNK2, PDYN, S1PR5, ROCK2, GOT2, NOX1, NDUFB2, CALHM2, PFKFB4, PPARG, NR1I3, GRIN2D, TACR3, CYP1A2, MRPL3, GRIN1, NOTCH1, DPP8, KDR, CTRC, BCL2, LNPEP, XPNPEP2, MRPS7, POMC, NDUFA12, ACO1, CTRB1, PGP, PRDX5, PEX13, ALOX15, CACNB2, EPHA2, PEX11A, SLC1A1, KDM5B, TDP1, MAPK1, GALR1, GADD45B, COX7A1, SURF1, COX11, KDM5A, TAS1R1, CAD, GSR, DNAJC27, ABCD1, CMC1, ERAP2, PFKFB2, NPEPPS, CDKN1B, CACNG8, TUFM, MICU1, TRPV1, GRIN2A, BIRC3, CACNA1A, ERAP1, LTA4H, PSENEN, GOT1, MMP2, HADHA, CPT1B, MAPKAPK2, OPRK1, NPY, XPNPEP1, THBS1, GIP, CTSE, OPRM1, SLC5A1, CASP3, SLC15A1, HGF, XDH, IL1B, CAT, CBX4, ABCD2, SOX2, NPEPL1, CPB1, PPARD, NCOR1, SIRT2, NF1, CORO1A, SETD7, SLC25A13, AGT, EHHADH, ACADS, ONECUT1, CCL2, CTSD, CPA1, ABCA1, UCP2, CSF1, AGTR1, PIM1, PEX5, LAP3, SLC1A2, SLC1A3, XPNPEP3
Column: j_med-2026-1557_suppl_001.xlsx-S1B_Gene_Annotation-Unnamed_1; j_med-2026-1557_suppl_001.xlsx-S1B_Gene_Annotation-Unnamed_2

Genes (25): GRIN1, DARS1, GOT2, GOT1, SLC1A3, SLC1A1, PGP, TASP1, GRIN2C, BACE1, BACE2, GRIN2A, DDO, DNPEP, ASPH, ASS1, SLC25A13, PCMT1, GRIN2D, CORO1A, GRIN3A, GRIN2B, CAD, SLC1A2, ADSS2
Column: j_med-2026-1557_suppl_001.xlsx-S1C_ChEMBL_Record_Map-Unnamed_5

Genes (6): PTGS2, IL6, VEGFA, MME, IL1B, TNF
Column: j_med-2026-1557_suppl_001.xlsx-S3_Network_Genes-Supplementary_Table_S3_GSE160170_results_for_six_network-derived_genes; j_med-2026-1557_suppl_001.xlsx-Data_S1_Sample_Expression-Supplementary_Data_S1_Sample-level_normalized_expression_values

Genes (59): UCP2, APOE, SREBF2, SLC15A1, CASP9, MYC, HLA-DRB1, ONECUT1, RXRA, XIAP, CAT, PPARA, MDM2, HADHA, DIABLO, IL1B, LRP2, BIRC2, POMC, HLA-A, PPARG, XDH, PTGS2, GSR, ACADVL, HMGCR, SETD2, TDP1, CCL2, AGT, MME, BIRC3, LEP, STAT3, CDKN1A, ACE, NPPB, INS, TNF, REN, SLC6A3, BCL2, ABCA1, NOS3, CYP2E1, VEGFA, SLC1A1, BAX, CASP3, MAPK1, AGTR1, SLC5A1, ABCD1, ASS1, IL6, KDR, DPP4, SIRT1, HADHB
Column: j_med-2026-1557_suppl_001.xlsx-S4_59_Gene_Coverage-Supplementary_Table_S4_Transparent_status_of_the_59_network-derived_candidates; j_med-2026-1557_suppl_001.xlsx-S5B_Gene_Status-Supplementary_Table_S5B_Source_classification_of_the_original_59_shared_genes; j_med-2026-1557_suppl_001.xlsx-S6D_Original_59_Genes-Supplementary_Table_S6D_GeneCards_relevance_scores_and_retention_status_of_the_original_59_shared_genes

Genes (20): RXRA, SLC5A1, ASS1, IL1B, PTGS2, NOS3, XIAP, BIRC3, DPP4, ACE, SLC15A1, HLA-DRB1, MME, CASP3, HMGCR, SLC1A1, REN, HLA-A, BIRC2, SLC6A3
Column: j_med-2026-1557_suppl_001.xlsx-S5C_Network-Supplementary_Table_S5C_Topology_of_the_induced_non-CTD-only_PPI_network

Paper: PMC13758588
